Paper: PMC7542872
Gene lists read by software from the paper's tables and supplementary files (Rummagene). Names were converted to human gene symbols, whatever the organism studied; row order is not kept.

Column: 13046_2020_Article_1719.nxml--Gene_name
Caption: activity assay. Panel A of Fig. 6 shows that increasing NAM concentrations ranging from 0.0**1**  Relation of SIRT1, SIRT2, SIRT3, SIRT4, SIRT5, SIRT6, and SIRT7 expression with overall survival Hazard Ratio in melanoma patients, according to data reported in GEPIA2 database [43]. SIRT2 shows strong and significant HRSIRT1SIRT2SIRT3SIRT4SIRT5SIRT6SIRT7
Genes (7): SIRT1 SIRT2 SIRT3 SIRT4 SIRT5 SIRT6 SIRT7
